Paper: PMC12284374 (part 2 of 4)
Source: Rummagene, which extracts columns of genes from supplementary tables. Genes are given as human symbols even where the study used another organism, and not in the table's order.

Column: mmc3.xlsx-Table_S3-Unnamed_56
Genes (1533): TXNDC9, MAP3K4, ARL6IP5, ZNF75D, HIC1, PENK, RPS11, APOE, MYOM1, MRPL53, ATPAF2, PRIMPOL, HSPB1, RALBP1, RAB13, FAM234A, KIAA1143, VPS50, JMY, NONO, RIMS2, TUBD1, CHCHD2, THYN1, GPS1, PARP14, PCDH15, FBXL2, COX6C, FAT3, FEM1C, CEBPB, TMEM141, EVA1C, RAB5IF, JUND, OAZ2, LMBRD2, GLB1L, DDTL, AARSD1, ADGRA3, MRPS34, SEPTIN7, TMPO, CHI3L1, NR3C2, KSR1, SCRN3, GLO1, MSI2, PRELID2, LAMTOR4, RBBP6, CASK, MPHOSPH9, ACTG1, OGA, KCNJ2, C16orf96, PLEKHA2, DDX56, COMMD6, TLE1, TBC1D10C, AVL9, NAB1, HSPA5, IFI27L2, TAGLN, NASP, CCDC124, RBM6, BANP, EIF2S1, ZNF699, SLIRP, MYO1D, NAGA, SESN2, VPS37B, LMTK2, MAPKAPK3, ZNF267, ACACA, CHCHD10, TBCC, INSIG1, STK10, ZFPM2, SMCR8, CPNE3, PHACTR4, ZDHHC20, PTPN22, MAPKAPK5, CHD3, TBL1X, NECAB1, SBSPON, ERICH6, UGGT2, SLC35G5, EBI3, IKZF2, HSP90AB1, UBE2V1, TENT4B, LYN, COPS7B, COX8A, CRYBB2, ZNF493, CD81, LRRC75A, URB2, ESAM, CPNE1, BST2, CDV3, ALDH7A1, ACRV1, GIN1, S100A13, MRPS16, SCCPDH, DCTN5, COX14, SIGIRR, RCC2, C3AR1, MED25, PCMT1, CD84, XCL1, MKNK1, SGK1, PLA1A, KDM2A, MED12L, GSTM3, SET, SEC11C, ITM2A, GATAD1, PPP1R15B, TMEM268, PPDPF, ITM2B, CSF2, SLC30A6, CXCL13, FBXW9, DEAF1, NAMPT, SOX6, RABL3, SEC61B, MPC2, PAIP2B, S100A9, PIP4P1, ASCC3, ZFP36, OST4, CSF3R, RNF168, ZNF689, AKT1, PRDX4, CCR7, GPR137B, GSDMA, NDST3, RIC8A, NICOL1, HLA-DRB1, PI3, CD180, SARAF, RPL10A, SOX13, SOX5, PHLDA1, GYS1, TMEM160, RABGAP1L, SPOCK2, RGPD4, LMBRD1, SENP3, SEM1, ELOB, MAFG, SSH1, FXYD7, EIF3K, SSRP1, MAGOHB, THBS4, FUOM, CASP4, APBB3, MCL1, SEC61G, RALGAPA1, DICER1, ANKRD44, FRS3, C3orf52, PTPA, HNRNPDL, FCF1, KTN1, CENPX, MYEOV, ZDHHC9, TOX2, CAPNS1, EIF2B3, YME1L1, ANKRD26, ENPP7, NMD3, PLP2, LTA4H, GIMAP6, TLE5, HOXA6, GPHN, ATP8B4, ORAI1, AKAP9, LRRC19, SLC71A2, FAM153A, HIRA, PIGW, NBPF14, RPL15, RPS19, ADAM19, CHST11, IFNG, CMC1, TCF4, FBXL3, ISY1, SEPTIN11, SIM2, SPN, FKBP3, ARL15, DPY30, MIOX, ARK2N, HLA-DPB1, PIK3C2B, USP9Y, GADD45G, ZNF219, SPAG1, FNTA, RIMKLB, EPAS1, RIPK2, PEF1, RUNX2, ZAP70, CTSS, KLRC1, BEX5, FFAR2, TLK2, RASD1, KAZN, CDC123, CLIC2, PRPSAP1, CPD, GATAD2B, TUBGCP6, ZNF106, TSPO, TYW1, HS3ST1, SWSAP1, CTSH, NCOR1, DAZAP2, KMT5B, ING5, NFS1, POMGNT1, GP1BA, INTS13, ADAM12, TXK, GBP5, UBE2E3, KIFBP, CERK, DDB2, SIPA1L3, TOMM5, PURA, MARCKSL1, ANKRD13C, LSR, SAP30, TM4SF1, GPI, ROBO1, FAM8A1, CSNK1G2, SLC25A42, NKRF, CYP51A1, OGFRL1, TNIP2, TIMP1, MBP, FKBP8, HDGFL3, AQR, SPATS2L, TRADD, CA3, FGD4, SDHB, ENTPD1, CCRL2, NAPG, ZNF396, IL1A, MANEAL, P2RY14, FAM124B, WWOX, GSPT1, CAMK2N1, CD74, ARF4, IGFBP7, COX6B1, AUH, POFUT1, SLC25A14, SEC61A2, YWHAH, ULK2, MKX, IL22, MYLIP, UGP2, FAM117B, KIF1C, AIRIM, NEO1, CD44, NEK8, C14orf119, MT-CYB, REX1BD, SLC6A6, YEATS2, PRR3, UBL3, C1orf21, CXCR4, PRKCH, KDELR2, ARFGAP2, TMEM101, GPX7, SLC6A8, SLC33A1, TBC1D15, STUB1, CFAP210, EVL, ZNF703, MYO18A, NAXE, FNIP2, EXPH5, CYFIP2, WDFY2, STK17B, ARAP2, POLA1, TARBP1, SAMD4A, NHP2, ATP5IF1, SDK2, MSN, COX15, ZNF285, DMTN, MRPL39, C8orf33, BLOC1S6, MCTP1, TMEM70, TACC1, NPC1L1, MYRF, RAPGEF4, CCDC91, PSMG2, COXFA4, WAC, RPS10, RICTOR, HELZ, MT-ND6, LRRN2, MYH11, IGFLR1, MICOS10, EMCN, CDC5L, MAML1, ZNF561, AMN1, TNFSF15, FHL1, TRIM56, LRRC25, FXYD5, MAN2C1, NOTCH2NLB, GZMA, TMSB10, CAPN12, TNFSF12, PRKG1, CEACAM3, MAML2, F3, ARL16, ADGRE1, SAT1, BCL7C, SLC25A10, NR4A1, RAB3GAP1, MAP3K8, CXCL3, SULT2B1, COA5, RPAP2, PDHB, NR1D1, GNLY, HSD17B6, MT-ND5, BAALC, PNMA2, RALGAPA2, AQP9, JMJD4, ADAP2, NFXL1, CYP26A1, HERC6, ZCCHC17, HCK, SYNGR2, ZNF24, ZNF836, EPDR1, AP4E1, DESI1, GOLT1B, HNRNPA0, CCDC74A, NDRG1, DUT, ZBTB37, BBS9, CFL1, MMUT, FOXP1, ABTB2, INHBA, LCP2, RPS4Y1, ATP5F1D, FBXO5, CLPP, C16orf95, PARK7, NCF2, TCAF1, EML4, TMEM263, OTUB1, ZAN, ATRX, PRDX5, SELENOM, FAM114A2, ANAPC5, GPBP1L1, IBTK, HEBP2, CHMP1A, HNRNPH1, NOTCH2, DOCK7, MEST, KIT, PHB1, B3GNT5, CD320, LAGE3, ARHGAP5, SVIP, RBM14, NCOR2, APOL6, CXCL6, MAPK8, ZNF20, DHRS3, SLC35F3, PTMA, LIMK2, SCLT1, AP1AR, NDUFB6, ADA, CKS2, KDM5A, MEFV, SMIM41, R3HDM2, WAPL, G0S2, PRR22, DNASE1L3, C5, KCNH8, NGLY1, EZR, REXO2, MANF, PHTF2, IL2RB, TMEM147, TUBB, DDX49, GULP1, CSF2RA, SEPTIN6, KCTD16, CEP85, TBL1XR1, HAUS3, TUBA1B, TMEM59, KDM2B, RAB15, DNAJB9, DDX54, IL1R2, ADM2, IL18RAP, CELSR1, ADNP2, STX11, GAPDH, H1-10, STRIP1, ENTPD7, GPR68, ACADVL, TIMELESS, PARVG, SOBP, ORAI3, METTL5, CABLES1, AKT3, DLL1, SH3BP5, SYNJ2BP, TAMALIN, FCGR3A, PKM, HLA-DPA1, PDHA1, CADM1, BLMH, PDS5A, MTR, ZNF229, NMRAL1, VMP1, LAP3, KLF10, HSP90AA1, EMSY, FAM107B, LRP4, RHOQ, NAA10, AP1S3, NR4A2, AUTS2, AGPAT5, TKT, PHF23, ENSA, MRFAP1, CPXM1, PEBP1, RPS4X, STAT5B, STON2, MYH9, RAP2C, ERFL, MISFA, EGR1, CR1, NOP16, MAT2A, SPCS3, CASP8AP2, ZNF140, SP2, FPR1, MPHOSPH8, CLCN3, YPEL5, UTP4, MICAL1, HERC5, ZNF35, SELENOK, PMAIP1, RAF1, FRAS1, SIGLEC14, GYG1, OOEP, JAK1, PLOD2, IER5, HSPA8, SOS1, GBP1, SOX18, VAMP8, CCDC66, ATG14, LRBA, MT-ND4, PLEKHO1, KIF6, TUBA4A, DNAAF1, RAI1, RPP30, DLD, FBXL16, LTA, BMP2K, HLA-DMA, SLC9A7, ITM2C, ADORA2A, WRN, SMC3, EIF2AK2, GDE1, ZEB2, ACTL6A, HMGB1, ETFA, SCP2, CDK14, MRPL19, TAF13, HSP90B1, RNF141, PLPP1, ACTB, EIF2S3, PRRG2, HNRNPH3, S100A4, MRGBP, HSF1, SPRY1, HSD17B11, FOXN3, CC2D2B, GMPR, ZFP36L1, SEMA7A, MMP12, HOXA7, HLA-DRA, GSTK1, DNAJB2, DMC1, CHRM3, DRAM1, MYO15B, BRSK1, ZNF74, RERE, POMP, CHML, LGI4, SKAP1, MARVELD3, ATAD2B, STK39, TCEANC, TXNDC17, IFI16, ANXA4, VRK1, PISD, AP1G1, MSH6, GPR173, CFAP276, EIF2AK4, CCNH, EIF1B, CKLF, ALKBH5, BRD4, CCDC69, RNASET2, ANKRD46, CASP3, SMIM3, PIM3, FAM228B, LEF1, CAMK2G, GIMD1, ARL14EP, PPIG, PPM1D, UBE2D2, TTC4, PDZD2, PDGFA, TMEM145, RGS3, KIF3B, THBS1, KNOP1, CNNM4, YY1, UQCR11, TRIM13, CBR4, CHN1, HUWE1, SPIDR, TMEM120B, LAYN, CCDC181, GLTP, H1-5, GOLIM4, USO1, ZSCAN22, RNF32, PLCD3, CCNY, IFNAR2, UNC5B, TOPORS, MYCBP2, C17orf100, CMAS, OR2B11, CD14, SAMSN1, BATF, PTCH2, MXD4, ZNF410, TMPRSS11A, PFDN6, GCHFR, RGS10, PAFAH1B1, LRRFIP1, LRRC34, CD7, DNAJC16, PHGDH, TNFSF9, SNAP29, GNG10, H3-3B, TNFRSF21, CXCL1, GKAP1, SMG7, SLC22A14, L3MBTL4, EFCAB7, EIF4B, TUBB2B, OPN3, NKG7, PDLIM7, IL1RN, NDEL1, MEIG1, TANC2, GNB5, BCKDHA, CCSER1, ASB14, RPS15, CLEC4A, RWDD1, AFAP1L1, TBC1D4, SPATA3, HMGN3, ANXA3, INPP1, SLC66A2, RFXANK, EEF1AKMT2, RPL18A, RALGDS, POLE2, GMFG, CBFB, SLC3A2, GSDMB, LGALS3, RABGGTA, AHI1, SH3BGRL3, RABEP1, CELF2, EIF1AY, UBAP1L, MLKL, ABTB1, RHOA, XBP1, DUS1L, SLC71A1, FOXJ3, ARHGEF26, MLLT3, SOD2, S100A12, SPTAN1, FAM177A1, ARHGEF10, SLC25A1, EIF2B4, LRRC9, KLF9, STARD13, NANS, TTC3, ZCCHC7, PCNX2, TP53I11, TNFSF13, TNFSF13B, CWC25, KRABD5, MSL3, ITGB1, IL4I1, GGA1, NR1H2, GALNT2, SMCHD1, LIG4, ARHGAP45, CCSAP, GNAI3, CD63, MPC1, LAMTOR1, CCL3, SIGLEC5, NBEA, DNAJB11, LYZ, MNAT1, DYRK4, COPRS, ZNF780B, SMG6, PAWR, LARP1, SMG1, MALT1, FTH1, PFKP, RNASEK, BATF3, JAML, ACSL3, OVOL1, ARHGAP17, CAPZB, SRP9, EPHA6, HDAC1, GMPPB, GANC, TRAPPC5, IDH3G, DEGS1, TAF11, DZIP3, LGALS3BP, SEMA4D, NBDY, SUCLG2, ANKRD28, KRT10, SEC24D, CCDC85B, USP28, RYR1, NNMT, ZFYVE9, PNRC1, CDR2, IL6, ATOX1, TMED4, SLC12A8, COMMD5, ARFIP2, NIPA1, PFDN2, IFITM3, RBFOX2, FUCA2, USP34, FEZ1, PPP5C, NEU4, SP110, CLIC3, HCAR2, TOM1, CD109, DPP7, UNC93B1, TPI1, HLA-C, CBX4, VKORC1, TAOK3, SPECC1, CTSW, RNF4, CD2AP, GCLM, MYL12A, NAAA, TP63, TRIM25, POLR2E, USP33, DACT3, XIAP, AFAP1L2, IWS1, PDE3B, STX8, DOK1, PPFIBP1, ZNF317, CIAO1, PSMD8, FAM13B, MDM2, FHDC1, MARCKS, IL13, CTCF, RPS6KA3, OSCAR, CXCL2, S1PR1, CACYBP, ERMAP, COPS6, AP3S1, SYP, BSG, COPS9, LETM2, RPSA, MYOZ3, NOP10, MYSM1, SMC5, TEK, ARHGEF11, TSPAN5, SNRNP200, ZNF300, DLAT, PNP, DNAJC30, PPP2R5C, MOCS3, RBM42, PRKN, NDUFB7, PRR5, PIN1, ADORA1, TMEM45A, PGAM1, CEP57L1, HNRNPC, ABHD14B, PTCD1, TCF12, METRNL, ATF3, IL23R, TUT4, PTDSS2, COTL1, FAM89A, TXN, RPRD1B, TP53I13, IER2, FAM185A, UQCC6, ZNF717, MT1A, HCAR3, AMD1, PRR16, ZBTB20, TYMS, PXK, LONP1, ZSCAN18, YBEY, KIF23, DOCK4, GZMM, COG5, MIS12, SUMF1, MXI1, ZBTB16, TULP2, RIN2, CYBA, STAC, S100A10, MBNL1, BTBD9, DHRS11, SSBP2, HDGF, SRGAP2, C2orf68, KIAA0319L, SNX3, FHIT, HTRA3, CD69, GRINA, SFXN1, SYPL1, NPAS2, SLC25A30, LTB, EAF1, EVI5, CLASP2, POLR2J3, TMEM184C, S100A8, NAA38, QPCT, OXCT1, FCAR, VAT1L, CD38, CHRM5, NENF, MFGE8, NEDD8, AGAP9, UQCRH, GCG, KLF3, SOCS1, COX5B, SOCS3, BEND4, IL17A, PRDX2, KLF6, PIK3CG, BTBD7, EIF3G, CIRBP, CDC42, PCGF5, TOX, ERC1, KLHL42, GK, INPP5D, ARL1, HOPX, TMEM8B, MYL9, ZNF33B, DGAT2, UQCC2, CLTB, PIN4, UPP2, PNISR, SPRED1, LAMTOR2, LILRB3, RPL7, SNRPG, AFF3, DOCK3, CSNK2B, TRAF5, CST3, IQGAP2, NTRK2, CAST, NUDT4B, ERGIC1, TUBGCP2, NPTXR, PIGL, BLTP3B, TSTD1, AQP3, EPOR, PIK3AP1, TMED8, SMARCA4, CTNNBIP1, ABR, SCPEP1, BARD1, ZNF714, MATN2, HJV, DDX47, SLC25A5, FYN, DCTN6, RIC1, MYO3B, ATP8B3, DDX46, DIS3L2, RAD50, HYOU1, ZNF580, HERPUD2, DHCR24, CXCL8, ZFY, CDK2AP1, RAI2, CSGALNACT2, PTPN20, JUN, GLCCI1, FAM20B, CORO1B, TCEA1, C11orf68, RPH3A, ANKRD37, CDKAL1, TRAF3, HNRNPA1, SPINK2, SLC66A3, ARHGAP6, ZNF277, NKD1, TNFAIP3, PDXDC1, CALM2, ZBTB10, FIGN, FAM13A, RIPOR2, GPR176, PTPDC1, F8, RPUSD3, MATK, ZNF248, RPL29, PLA2G4A, ICAM3, TRAF1, OSER1, ANAPC7, MT-ATP6, ITIH4, SIPA1L1, ZGLP1, LENG9, PIK3CD, PAK2, SLC25A3, UBXN2B, ZNF799, APLP2, APOBEC3C, TNF, BTNL8, ABCA1, DBNDD2, NR1I3, SCAPER, HIGD2A, TTC19, UTY, CLEC4E, SNX16, NDUFB2, IL1RAPL1, PTGS2, PLAGL2, PHF5A, ALDH8A1, SAMD12, NDUFC2, PTPN14, SLC38A1, IFT140, RBMS3, MTMR8, VGLL4, HNRNPA1L3, LRP1B, FBN2, TMEM120A, VRK2, ABHD10, GIPC2, PPP1R16B, NABP1, CDC42SE2, GSTO1, NUP188, RTCA, FCHO2, ZNF547, ARL5B, PRELID1, DGKZ, ZBTB14, ZMYM2, CTBP1, NT5E, ZNF107, ACBD6, LSP1, NUCB2, PLK2, VPS8, CBFA2T2, CSGALNACT1, POU1F1, MT-ATP8, DRAP1, HSPD1, BACH2, EXOC7, ZDHHC5, METTL4, MSRB2, RPL13, EEF1E1, BMX, ACAA2, USP35, NPDC1, YES1, NUAK2, SSH2, TMSB4X, CCDC88C, CCL3L1, CYP4F3, XCL2, ERVMER34-1, SHMT2, SKAP2, FAM110C, CD70, ZNF512B, GOT1, KDM8, IRF3, ZNF10, ZNF680, MED24, QDPR, PIK3CA, SAE1, LIF, ZBTB25, CCL4, CD96, HNRNPUL1, BPI, SERPINA1, DCTN3, MGAT4B, TMEM63B, MAST4, HERPUD1, SAV1, EIF5A2, SLC43A3, BASP1, CD68, CCL4L2, SLC43A1, MOV10, TNFAIP2, ATP1B1, KIAA1549, GPR171, NFIL3, MZT2A, SLC39A9, DDX3Y, BOLA3, CMIP, USP24, ZNF605, CCDC82, TXNRD1, PEMT, TYW5, MRPL34, H1-4, ENOSF1, OTULIN, N4BP3, GRIA4, SP100, ARHGAP32, CASQ1, MAPT, AZIN1, SLC27A3, CYBB, RAB18, JCHAIN, ATP10D, CCR1, KCNG3, BTG2, SAMM50, SRRM5, C1orf56, ERCC1, ABCA5, PAK1, RBM8A, CCL20, RAB12, YKT6, MRPL43, PAGR1, USH2A, LITAF, ECD, PLEKHA6, TMEM200A, COX6A1, CYB561D2, TET1, MBTD1, CSNK1D, BCL6, VEGFB, IFITM2, C20orf204, TBX19, CYB5B, FABP5, PRIM2, EIF1AX, THOC7, PACS1, DNAJA1, EPOP, ZNF609, SRPRA, MYL6, FHIP2B, CACNA1C, PLAAT4, RPL7A, EMP1, GINS1, SLC4A10, CHCHD5, SEC14L1, SBF2, TEX14, TMEM154, DIAPH2, CD274, S100A11, DRG2, ABCG1, TRHR, ALPK1, STAG1, ESRRB, WARS1, DST, EIF1, TFDP2, ESR1, AFF2, KCNMB3, ZBTB35, HSDL1, PARP1, TIPARP, BAZ2B, PPIE, PHACTR2, PTP4A3, GCM1, TMBIM4, BCOR, MYO1G, DUOX1, PNMA3, ASB11, TNC, CD83, SDF2L1, KIFAP3, SMARCAL1, GNA14, TNFAIP6, FAM110D, PPIL1, ZBTB46, ATP5F1A, CTNNBL1, CYCS, RUMY1, THAP2, NETO2, MORF4L2, LACTB, PIM1, NBN, PLEKHG1, GIMAP4, FAF1, SYNGR3, LILRA2, FERMT2, NIPAL1, GPX4, TMCC3, TAF9, PARS2, CD52, HLA-DQB1, PDCD7, COMMD7, PRNP, INTS11, NDUFS5, PSEN2, ECHS1, LMNA, TAF12, CTNNA1, ARPC2, AZI2, RENBP, RHEB, BAZ1A, RPRD2, HDDC2, TFAM, SLAMF7, CDC7, CTPS1, IFIT5, GFPT1, AHCYL1, POM121C, ZNF844, DEF6, TENM4, TMED7, ZNF706

Column: mmc3.xlsx-Table_S3-Unnamed_61
Genes (1303): GATAD2A, ANKDD1B, SOCS2, TUFT1, MGAT4C, SUCLG2, GPANK1, ZSCAN29, OTUD5, ORMDL1, ZNF880, QRSL1, NPHP3, PRR5, COX7B, SLCO2A1, OVOL1, F3, TBC1D1, MPIG6B, CCNE2, SMIM13, USP34, MVB12B, LINGO4, ATP6V1G1, LYPD6B, C1D, MOB1B, UQCR10, RHOB, EIF3D, WDR25, KLLN, TOMM40L, RSAD2, OCIAD1, RPL21, SYPL1, FARP1, CTSS, TXNRD2, POU2F2, SPCS2, MCCC2, LACTB2, ACER2, APOL4, B2M, NUFIP2, PPIB, RCCD1, CDC20B, EXOSC6, PGK1, KDELR1, GNE, BCL2, RAB26, SLC7A3, ENTR1, PPEF1, DIPK1C, CBR4, SIX5, LAPTM4A, RAB8B, ATP1B2, CAPN12, TBC1D24, HIGD1A, TRIM38, MAP3K8, RUBCN, ATG101, ZNF12, RBPMS, MTNAP1, ANO9, ATP10D, LARP1B, ABRACL, CAP2, H2AC19, RPL35A, IFNL1, H2BC5, AFDN, HLA-DPA1, KLC2, DLGAP1, RCC1, PTP4A3, HLCS, MT-ATP8, KIAA1671, GBP4, GPHRB, MADD, MIF, EIF1, ASB2, RIDA, INPP4A, ZNF121, TTC21A, DCHS1, ITPRIPL1, CLCF1, PFDN5, GTF2E1, SARAF, RBAK, ATP6V1G2, IRF8, TTC38, ULK3, MEP1B, LANCL1, ATM, C1orf21, INO80, LAMP3, DNAJC8, MYO9A, TFDP2, SH3BGRL3, ARHGEF7, CISD1, FKBP5, RPUSD1, GLUL, NAB1, SERP1, RPL27, OVOL2, YWHAB, PIH1D1, USP43, SWSAP1, CDH24, NRDE2, RPL36AL, PIGN, ZNF627, MRPL54, ADAM11, UTP23, ARPC5L, MTX2, FGD2, PARK7, MT-CO1, CIAO2B, LTAP1, SLC4A7, LKAAEAR1, ANKRD17, NAV3, SNX12, ELAPOR1, LRP12, ATP5MG, TENT5B, PSMA4, ERLIN1, PDZD9, PHPT1, GYS1, PRF1, TCIRG1, FKBP11, AVIL, CREB3, SCN8A, IL5, COLQ, TOP3A, KIN, TZMP1, MAGOHB, ALCAM, SLC38A10, RPS14, SPECC1L, COX7C, ZNF678, SLC31A1, DDX3Y, PNP, TRMT9B, SMG6, CSF2, FXN, COX6A1, MED1, RPL13, CD44, SMCHD1, EDRF1, TECR, DVL2, PDSS2, RPL41, GLRX3, LRP11, RPS26, THAP4, PIGR, ZNF322, KHDC4, TMEM38A, EMC3, GSN, CBX3, RASGEF1C, TXK, DNASE1, ENKD1, SEC31A, DYNC1LI1, ANKRD6, PLEKHF1, CNOT6L, EIF5AL1, EIF1AY, SDCCAG8, HOPX, H2AC7, TRIM24, ATP5MF, SF3B1, OXSR1, SMARCC1, SLC12A2, XCL2, ASGR1, TMEFF2, SPEGNB, ENO1, TOGARAM2, PLCB4, CHRNA1, TPMT, FAU, COL21A1, MT-CO2, FLNB, COL4A3, ZDHHC7, CEMIP2, ACSL1, AP2M1, RCOR3, CCL1, TIMM10B, TMEM214, TMEM117, RPS13, DLEU7, PFN2, CCDC13, UTRN, PADI4, STK24, PHLPP1, BCL2L11, PDCD4, BIRC2, NINJ2, TENT4A, MANSC1, SFT2D3, GPR180, SPHK2, DOCK6, PM20D2, JRK, SNAP91, FSTL4, DGAT2L6, MINK1, MON2, RRBP1, CERT1, IER2, H2AX, PAM16, TGFA, RBMX, NR4A2, HLA-DQA1, SLC25A27, ARL4D, HLA-DQB1, RPS3A, COX20, PPP1R14B, AMZ2, MAPK8IP3, PPP1R15A, RAE1, SAT1, ANKRD39, TMEM134, PDHB, EVL, HPN, KCNH1, CNTLN, RPL19, TUBG1, ERBIN, TUBB1, RPS27L, TGIF2, IRF2BP2, HEXIM1, NHSL1, U2AF2, VDAC1, FBXO25, ST6GALNAC2, S100A10, GADD45GIP1, PEX11A, NNT, RPL15, SLC66A2, TSPEAR, PTH2R, C1orf56, POLR2A, MYO6, RNF213, RSL24D1, ZNF793, METRNL, TAF1, IMMP1L, CLN5, DYNLT1, COPRS, CIDEB, MED9, VMP1, DGLUCY, IFNG, ANO2, VPS28, CNGB3, SCN3A, ZNF100, MRAS, DORIP1, URB2, TBX21, PDK3, MRPS15, RPLP2, TARS3, FGF11, COL9A2, TOB1, KLHL15, CREM, TRPM3, UBE2M, PABPC4, CD69, KCNS3, PPP1CB, APLP1, CCDC33, RNF181, RPS24, EDNRA, PDGFC, NHLRC3, POLR2C, UAP1, RPL18, HMG20B, KCNAB1, GFM2, SHF, ETFRF1, PKP2, ACVR1, SLC27A4, ZRANB3, PTPDC1, SCN11A, FLNA, TXN, GTF3C1, SLC4A10, EIF5A, HPRT1, C2CD3, CDCA2, SNRPD2, ACLY, M6PR, DCAF4, PACRG, SCAMP4, GCNT1, METTL4, ACY1, UXT, VPS35, ATP6V0B, DDT, COX7A2, COXFA4L3, NDRG4, SLC16A10, GTF2IRD1, ST3GAL3, MPND, TTN, SEPTIN7, ZNF74, PRKG1, GNAO1, CLEC2B, MYO1F, ZC3H12A, GTF2I, COL9A3, PGAM1, TRANK1, HDC, RABAC1, ZNF830, AMT, DEGS1, CPA6, ZNF211, SLC35E2B, EMD, SSR1, PNPLA8, OST4, OXNAD1, RRP12, LBHD1, PER1, BID, SLC47A1, OAT, THRB, CENPW, GRAP2, NCKAP1L, DDOST, ZBTB26, RPS27A, BAIAP2, PHF14, FBXW5, COPS5, JUND, ADAM20, CD9, ZNF589, NALF1, MLH3, TOB2, MTPN, NLRC3, DZIP3, GMFB, TRIM26, FOXK1, EIF3I, IRAG1, SYNCRIP, TXLNG, SDF2L1, TRAF2, CD163, NDUFA13, CCNL2, SPECC1, RPS6KA2, YTHDC2, ECHDC2, IPO7, TLE4, DDX18, GPR161, RPS18, FAM162A, PHACTR1, SPTLC3, ARHGAP33, BET1L, TCOF1, USP35, TMEM63C, RPS9, CCNDBP1, LARP1, ASL, GOLGA8A, HSH2D, RBBP4, NET1, LAMTOR2, POLR1A, SUPT3H, ZAR1L, RPL8, ABI3, CD72, TMEM63A, TXLNA, SLC4A2, ZNF277, ADGRA3, RPH3AL, RPL35, TESK1, GLO1, HMG20A, GCLC, ZBTB48, SRGN, ABCC3, EIF2B2, MBOAT1, FLT3LG, MMADHC, SNRPG, MRPL16, CBR3, RAMP1, NTM, CTNNA1, TELO2, PCBD2, LIPT2, C19orf53, TGFBR1, TAF7, SERF2, PLCL1, ATP5MK, HDAC9, TBC1D7, ARL6, LTA, RPS3, PNRC2, NDUFA3, PLCG2, SYT9, AKAP6, TIMM9, YARS1, SLC16A4, RASSF1, PRKCQ, SPATA2L, BTBD18, CYBA, GDI2, MRPL47, PLEKHO2, LAD1, ELOVL6, PIP5K1C, SLC2A1, MALT1, ENTPD6, IFNAR2, HLA-A, HLA-DRA, GOT1, SNX14, ATP6V1E2, COX17, RTL8C, HGSNAT, SEMA7A, ZNF747, MICALL2, SLC38A2, RPL32, ATP8B4, STK11IP, KCNIP4, NBEA, PRR7, SRGAP3, MT-ATP6, PSMA7, PIGV, HSP90AA1, CPEB4, VPS54, SMAD3, PAIP2, CIMIP2A, PLA2G4B, HLA-B, CHAMP1, ECI1, BMERB1, IDH3B, HSPA2, CCS, KLRC1, RPL5, NPFFR2, RPLP1, DNAH12, UTY, BDH2, XPA, ZNF879, LDOC1, HSPA4L, NPL, MAGOH, TNR, KCNE1, RPS15, CLK3, ATP5F1E, GSAP, H3C10, SLC37A1, LST1, BTK, CKS2, ARHGAP10, POLR2L, XCL1, COG6, ING1, CADM2, RCSD1, HESX1, PSMA6, HILPDA, HEXB, LCP1, COL18A1, PEG10, DSTN, ID1, MIB2, DLG5, FBXO46, RPS11, RPS10, LDHA, GLG1, PRKAB1, MESP1, PSD4, LINGO1, TCHP, PIGL, VAPA, ESR1, NDUFAF3, KNTC1, GRAMD2B, PAK1IP1, H2BC9, PMPCB, ZNF600, SPAG17, OTUD7A, IL18RAP, NFIL3, DIP2B, CCDC184, RPS5, TRIQK, ZNF709, RPL26, BANK1, SELENOK, KCTD5, LMAN2, RDH5, DNAAF11, RBFOX2, NINJ1, TOX2, EIF4A3, GMPS, GPX4, TMEM253, TLE5, PCNP, RHEB, MANF, CCDC136, DNTTIP2, CTNNB1, ZC3HAV1, CDV3, UNC5C, NASP, INTS15, CLEC16A, EDAR, SLFN11, ALG12, CLU, CRIP1, SPTLC2, ZNF671, HKDC1, SOX4, ZSWIM6, PRR16, TMSB10, DNAJC11, PDE5A, GATA2, LRRC8A, ZBTB11, SLA, KHDRBS2, TEX14, UBL5, NDUFAB1, HLA-DPB1, PDZD2, GNAS, ATP1B3, HIBADH, PARP4, RPL17, MT-CYB, SMIM14, HMGN1, TGM2, IQGAP3, TBC1D31, CROCC, MEIOC, LAPTM5, RPS2, N4BP2L1, GPM6B, ZNF506, C9orf153, LTB4R, HSPA6, MGLL, PURA, ZFY, RNF122, AAK1, CPLANE1, PCM1, WDR4, ITGAD, GTF2A1, SMIM35, IGSF22, IFRD1, LIMS1, HSPE1, RHBDD3, AMD1, SPCS1, ULBP3, ACOX3, ZNF284, CDK5RAP2, C2orf66, USP18, EPHX2, TMEM170A, ALG1L2, DHRS7, PPP1R9A, HMOX2, HECA, NAALADL2, SLC30A1, KLHL26, EEF1AKMT1, PRPF8, CLDN11, IQSEC2, KDM4A, SNX13, H2BC21, OSBPL9, PLAC8, GAN, CCNE1, RPL10, NDUFAF6, ZER1, TATDN1, SEPHS1, EEF1A1, CARM1, NR4A1, ABHD4, HPGD, FSD1, PTMA, IL32, GTPBP10, MPV17L, PET117, RPS8, TUBA8, BCL2L12, DNAH17, UBXN6, PBX2, CPSF1, CELF5, SPOCK1, CLIC2, SYTL3, RHBDD1, MTHFD2L, COX5B, NBPF26, CTR9, RGPD1, NDST3, BICD2, MATR3, BACH2, SORCS2, CIB3, ERRFI1, FAM117B, HERC2, C11orf42, GNAQ, DUSP1, EPB41L2, CELF2, CCR6, TNFSF8, DNAL1, TXNDC12, NIM1K, FST, MYO7A, TSPAN3, ATP5MC3, C1orf122, UGDH, TCF4, CLASP1, SPAG1, DERA, PENK, H4C3, SNX33, HEMGN, MIDN, SLC7A6, NUP188, MACIR, LAMTOR1, PLA2G12A, AZIN2, KIF13B, NDUFB4, EPHB3, TKFC, TANC1, SAMD8, PASK, EPM2A, RBM6, CCDC141, SLC9A8, TNFRSF12A, PSMA8, PIDD1, RPL29, ARHGEF39, PSEN2, RPS6, SEC61G, LGALS2, RAB8A, ATF2, CCN4, H4C12, POLR3A, DGKG, IFITM2, H4C1, PIP4K2C, AGBL4, MT-ND3, GFI1B, MT-ND5, SAMD12, TCTA, SMC4, UTP6, ZNG1A, MBIP, RPS23, RGS16, PRIM1, CALCRL, BCL2A1, ELMOD3, USP14, PLK2, TEX9, CCDC88C, KLHL6, IER3, MPP7, CDK9, ARL17A, SEPTIN9, OCRL, SLC28A3, PLP2, UFM1, IKZF4, PSMB4, ZNF827, NPM3, JKAMP, BTBD8, TPT1, ZNF165, RPS19, FKBP8, EFNB2, MRPL44, MYC, MAN1C1, RIPK1, GADD45B, SERPINI1, NUP62, RAN, KCTD21, CLN6, DPYS, PRAM1, CYP2R1, CTSB, CCDC80, APC, OXR1, SLMAP, RPL34, IGFBP2, BCL9, RMND1, KCND3, EHMT2, SRGAP2B, TSPOAP1, BORA, EDARADD, ALAS1, CPT1A, NDUFA6, PDLIM1, APOO, PSME2, AAAS, C16orf95, KCTD19, CWC15, FHL1, EHD4, SCN1B, ZNF221, ACACA, ISCU, TSPYL4, CCT3, SYT16, NOXA1, SLC38A9, PIEZO1, COL25A1, CROT, ITGAV, CCL28, C6orf62, RNF40, GAPDH, PLK3, GDPD1, VIM, FAM149A, CCT8, WWOX, RPL14, SSR2, GOLGA8O, PDZK1, PLEKHG1, SUB1, UBA52, IDI1, PLD1, MVK, RPS25, S100PBP, RRAGD, FAM219A, GPR155, AURKAIP1, EPAS1, CDKN3, ZCRB1, ABT1, THRA, IL17RE, TMSB15B, MUTYH, RPL36, UCKL1, NCALD, PRICKLE4, ZNF587, GUF1, DHRS11, CSKMT, BLTP3A, SSR3, CCDC3, GABRA3, IPO8, RCAN1, PEX11G, DNAAF10, CARS2, LIN37, PRKN, DOCK3, DYNC1H1, SLC14A1, UNC13A, LDB2, PRIMPOL, GRM7, RPLP0, KDM1A, ZBTB20, CSTF3, CLDND2, RPL13A, FAM149B1, PTCH2, DPH6, PAPOLG, BTBD9, SDHAF4, TXNDC11, PDIA5, SRP14, GBA2, CD55, AP3D1, DNAJC21, CDS2, IL7, FLOT2, PRX, CLIC1, D2HGDH, SBK1, C17orf75, TMEM42, BCLAF1, FBXO4, PTRH1, TAOK3, SMIM26, CRYM, MDH1B, ACAP2, OSER1, HCFC1, H3C13, SEPTIN8, NDRG1, ZNF561, SCART1, MOB3B, EVC2, MCRS1, EREG, FCSK, RIC8B, WRNIP1, SDR42E2, RPS4Y1, CYCS, NFKB1, PCDH9, PRRG4, SCN5A, MORC4, CCL20, MACROH2A1, RAP2C, RPL11, LIPE, TUFM, PWWP3A, TNS3, RPL12, FABP5, USE1, PPP1R10, MSH2, ACBD6, ZNF324B, SPRED3, CITED2, PSMB1, H3C11, MAP10, TMEM203, CANX, CLCN3, ASB6, KIAA1143, MT-ND4, BRD2, MRS2, PCDH10, NOP9, PIBF1, ACSL5, TBCCD1, SRPK1, RPL28, SMIM15, NFIA, DHCR7, UNC93B1, LGALS1, WHAMM, SLC20A1, IFNGR1, FAM174C, PGM2L1, CCN3, H2BC13, SSR4, PDS5B, RAB5IF, OSCAR, RAET1E, TLE1, HAVCR2, PREB, BTD, RAD51C, ANGPT1, SKIDA1, FAM24B, C5orf15, FAM117A, KANK3, EDA, BTBD7, ARID1B, ZCCHC8, RNASEH2C, CRYBA1, CHCHD2, METTL9, RPL30, SLC25A18, CSRP2, THOC3, H3C1, FAM3B, ANXA1, LYRM2, PTPN4, PDLIM2, LAMTOR5, CAMK2D, IL18R1, NOM1, HNRNPH1, SOST, TMEM69, PHF1, ACP6, MEPCE, REEP5, FBXW4, THEMIS, SAMD10, GCN1, POMK, RAB17, TMED2, INTS12, RPL36A, CYTH4, TMC8, DNAH1, SSB, CERS2, VPS4B, IKZF2, ASNSD1, SNRPC, ACOT9, SQSTM1, SIAH2, CLK2, ELL, IGFBP7, DHX40, GAPVD1, MED16, WDR6, ZNF862, RAPGEF6, SYNE1, ZNF283, ANKRD10, STYK1, CDNF, RPL7A, CCR3, ARHGAP15, KCTD2, CCND3, TBC1D2B, SDE2, BEX3, CENPA, VARS1, CLSPN, FUS, TBPL1, RASD1, DEPTOR, PLEKHA7, RPS12, USP9Y, PID1, NKIRAS2, NDUFS8, EDF1, H4C2, APOBEC3D, DUSP23, RTEL1, CLTB, BRCA2, NDUFB8, TASOR, JPT1, FKRP, PKDCC, SMARCA2, PABPN1, KDM5D, LAMP1, ANKS6, RPS15A, MT-CO3, CCDC196, NRP1, KIF16B, TAF4, S100A11, POLR3GL, LINGO2, RSRP1, FBXO38, NIT2, NACA, NOL11, PDIA6, TMEM217, ADAMTS3, UBE2F, RAB5B, ERMP1, VAMP1, MGP
